Paper: PMC4413621
Gene lists read by software from the paper's tables and supplementary files (Rummagene). Names were converted to human gene symbols, whatever the organism studied; row order is not kept.

Column: oncotarget-06-2843-s001.pdf-0-Gene_symbol
Caption: miRNA 24 h after transfection in SW480 and Caco2 cells confirmed the transfection efficiency (**Fig. S1A**)
Genes (21): FAS, GLRX, APEX2, B3GALT6, LAMTOR4, CTSZ, BTG3, TMA7, AIF1L, ATP6V0B, LYSET, ANXA1, EEF1A1, TMEM243, CCND3, INTS6L, ANKDD1A, H3-3B, DLX1, DIRAS2, GLTP

Column: oncotarget-06-2843-s001.pdf-1-HADH
Caption: miRNA 24 h after transfection in SW480 and Caco2 cells confirmed the transfection efficiency (**Fig. S1A**)
Genes (41): SCNN1A, UFSP1, MRPL39, RBP1, VSNL1, HOXA5, LAMTOR5, TSPO, LAGE3, RASL11B, NHP2, IFI6, TPD52, TNNC1, MYBBP1A, PRKAG2, PABPC4, OSBPL8, HNRNPDL, SERBP1, HAND1, PDE6D, NOTCH1, HOXA9, LRRC49, S100A3, HOXC8, HOXB7, HSD17B10, KCNIP3, HOXB6, MED10, CEMIP2, PHLDA2, S100A4, PPP1CB, ZNF512, RNASEH2A, TGFB1I1, SPRED1, NUDT22

Column: oncotarget-06-2843.pdf-2-Gene_symbol
Genes (18): TGFB1I1, SPRED1, APEX2, MED10, LAMTOR5, ANXA1, HOXC8, MRPL39, KCNIP3, HOXA9, GLTP, FAS, HOXB7, VSNL1, LRRC49, HAND1, HOXA5, HOXB6
